Paper: PMC10279711
Gene lists read by software from the paper's tables and supplementary files (Rummagene). Names were converted to human gene symbols, whatever the organism studied; row order is not kept.

Column: 41598_2023_35925_MOESM1_ESM.xlsx-Table_S4_patho_variants-Unnamed_3
Caption: was collected. Of the 93 patients, 31 also provided FFPE tumor tissues (Supplementary Table **S1**)  Supplementary Information 1
Genes (74): IDH1 FOXA1 TP53 DDR2 SMO HNF1A ARID1A FGFR1 APC PMS2 FANCC SPEN RUNX1 ERBB3 MSH3 MAP2K1 FANCD2 CDKN2A MAP2K4 ATRX EZH2 AR MTOR ROS1 IDH2 BRIP1 CDH1 RB1 EGFR SMAD4 FGFR3 FGFR2 ERBB2 BARD1 TGFBR2 CDK12 NTRK1 CTNNB1 HRAS FANCA CHEK2 STK11 MYCN ERBB4 PTEN PIK3R1 ATR GNAS NKX2-1 ERCC6 PALB2 MLH1 BRCA1 NOTCH1 MSH6 MAP3K1 RAD51 FOXL2 MSH2 BRCA2 VHL SMARCB1 WT1 RAF1 ESR1 RAD50 PIK3CA PDGFRA ATM FBXW7 NCOR1 NF1 GNA11 PTPN11

Column: 41598_2023_35925_MOESM1_ESM.xlsx-Table_S5_CNV-Unnamed_2
Caption: was collected. Of the 93 patients, 31 also provided FFPE tumor tissues (Supplementary Table **S1**)  Supplementary Information 1
Genes (123): IL7R NRG1 RUNX1 GATA3 CEBPA FGF7 SPOP PIK3R1 KDR MDM2 ERBB2 MAP2K2 SOCS1 CDK8 RSF1 FGF14 BCL2A1 H3C2 MYCL FGFR1 NFKBIA ABCC3 NSD3 WRN AURKA FGF19 CDKN2B CDKN2A NBN CDC73 APOBEC3B FGFR4 CDK4 U2AF1 DNMT3A NOTCH2 PTEN FOXA1 RAD51C FGF10 ADGRA2 FAT3 KCNJ5 SRSF2 BRCA2 BACH1 TERT FLI1 NOTCH3 ERG CDK1 ZNF703 CDK6 FGF4 RNF43 CBLB KIT FGF3 BRIP1 FAT1 AKT2 BCL2 HDAC2 DPYD ZBTB16 B2M MYC MYCN PRDM1 SOX2 ABCC1 MCL1 IRS2 KAT6A AREG TOP2A RPTOR PAK5 ERCC4 ETS1 ZNF217 CBFB XRCC2 CDKN1B CD79B RAD21 FGF2 SRC FANCF FGFR3 IKZF1 TBX3 GLI2 PDGFRA H3-3A FRS2 XPC GNA11 AXIN2 IDO1 RAD51D CDK12 EYA2 RAD54L PAK1 POLD1 FOXL2 RPS6KB1 SERPINB3 FCGR2B RB1 CCND1 CDKN2C PMS2 MAP2K4 HSPH1 EGFR CDX2 FLT3 RHBDF2 RICTOR CSF3R TNKS

Column: 41598_2023_35925_MOESM1_ESM.xlsx-Table_S6_Variant_counts-Table_S6_Number_of_pathogenic_somatic_variants_and_CNVs_identified_from_ctDNA_were_counted_depending_on_each_genes; 41598_2023_35925_MOESM1_ESM.xlsx-Table_S7_Altered_gene_counts-Table_S7_Number_of_genetic_alterations_per_sample_total_99_samples_in_ctDNA_so_multiple_alterations_in_one_gene_count_as_one
Caption: was collected. Of the 93 patients, 31 also provided FFPE tumor tissues (Supplementary Table **S1**)  Supplementary Information 1
Genes (65): ERBB3 IDH1 HRAS EGFR TP53 CDK12 GNA11 CDH1 RAD50 WT1 BARD1 MAP2K4 AR FOXL2 FANCD2 ARID1A RUNX1 NTRK1 CDKN2A ATR MAP2K1 EZH2 CHEK2 CDK6 PALB2 FBXW7 HNF1A FANCC APC MSH2 MLH1 BRCA1 FGFR1 FGFR2 RAF1 BRCA2 RB1 SMARCB1 DDR2 PDGFRA FGFR3 STK11 MTOR GNAS PMS2 CTNNB1 ERBB4 MYC PIK3CA ERBB2 MYCN ROS1 FANCA RAD51 ATM IDH2 PTPN11 NOTCH1 PTEN BRIP1 MSH6 VHL SMAD4 PIK3R1 SMO

Column: 41598_2023_35925_MOESM1_ESM.xlsx-Table_S12_CancerScan_gene-Table_S12_List_of_all_gene_covered_by_CancerScan_panel_for_Targeted_sequencing
Caption: was collected. Of the 93 patients, 31 also provided FFPE tumor tissues (Supplementary Table **S1**)  Supplementary Information 1
Genes (395): TOP1 RELA PPP1R15A FGF2 PBRM1 IDO1 BRCA2 BCL2L2 MAD1L1 ALK ARID1B FANCM LATS1 BCORL1 KIT NPM1 GATA3 ETV5 MYC CBFB EGF PALB2 IKBKE FRS2 CCND1 SDHB NBN NF2 FGF8 KMT2A CCNE1 SDHC IDH2 APLNR RAD54L ARID2 EPHA7 TMPRSS2 GLI2 EPHB4 AXIN1 IGF1R LRP1B MSH3 PIK3R1 TSC1 STK11 PARP1 FGFR1 TET2 TERT ERCC1 SH2B3 WT1 DICER1 NSD1 AURKA CARD11 RAB35 XPA ABCB1 CDK1 PDPK1 MRE11 AKT1 MYCN EZH2 HLA-DRB1 NRG1 BAP1 NOTCH3 CTNNB1 ERBB2 TFRC MSH2 LATS2 SLC29A1 CDK6 MAP2K1 LRP6 FGF10 NTRK3 CDKN1A KDM5A MLH1 RNF43 HSP90AA1 CDK12 ATR RUNX1 CDKN1B IRF1 BRIP1 ETV6 CIC PML ASXL1 EIF1AX SERPINB3 SETD2 DOT1L PAK1 JAK2 POLD1 XRCC3 ZNF217 TYMS AREG TPMT FGFR3 KMT2D TBX3 BLM TNFRSF14 FGF4 FANCF MAP3K13 CEBPA TNFAIP3 VHL CSF1R FANCG H3-3A CBLB CD79A HSPH1 AR PIK3CG EP300 MEN1 LAMP1 FLCN FGFR4 IGF1 KIF5B PARP2 RICTOR BCL2L11 CASP8 FGF6 B2M APOBEC3A RAD51B FANCC CCND2 PLCG1 XPC TSHR ROS1 ATM PKHD1 MUS81 GNAS CHD4 GATA1 MDC1 HLA-DQB1 FCGR2B SRSF2 CHEK2 NCOA3 GNAQ HLA-DRB5 CHUK JAK3 WRN FLT1 ERCC6 FGFR2 NOTCH1 ERCC4 BARD1 FANCE ERBB4 DDR2 FGF5 FGF9 ITK BCL6 CDK8 CDX2 RPS6KB1 KDR SOCS1 CDH2 DIS3 SPOP CREBBP PRKCB POLE CDKN2C ABRAXAS1 HNF1A PTPRD BCL2A1 ESR1 CDKN2B EPHA3 CDH1 MAP2K7 RET AKT2 APC PPP2R2A APOBEC3B NTRK1 BRCA1 ABCC3 NOTCH2 MAP2K2 EPHA6 PARP3 RAD51C KCNJ5 FAT1 NOTCH4 CALR IGF2 PTPN11 XRCC1 SOX2 STAT3 TTF1 FBXW7 CBL EPHB6 FANCA SDHAF2 SMARCA1 SMAD4 DPYD ERBB3 FANCI NT5C2 UGT1A1 FANCL ERCC2 HLA-DRA MYD88 APCDD1 PDGFRA GEN1 NCOR1 EGFR ARID1A PMS2 EPHA2 ATRX TP53BP1 KRAS CYP17A1 DNMT3A PIK3R2 MUTYH CHEK1 INPP4B ARAF RAD21 NKX2-1 ETS1 PTCH1 FAT3 RIT1 IDH1 SF3B1 MTOR MDM4 FGF23 BCOR ERG PIK3CD RAF1 ERCC3 MYCL MDM2 AKT3 IKZF1 ETV1 STAG2 MTHFR ETV4 ZNRF3 CUL4A SPEN GSTP1 PDGFRB MLLT3 FGF18 FGF19 ERCC5 RB1 MAP3K1 INSR IL7R STAT4 RAD51D CCND3 POLQ MCL1 TP53 FGF14 HRAS PIK3CA RHBDF2 ABCG2 VEGFA ABL1 ABCC1 LTK BCL2 PARP4 RAD51 FOXA1 RRAS2 G6PD FLT3 SMARCB1 FANCD2 PIK3CB SETBP1 STAT1 CDH5 SMO ASNS DNMT1 ABL2 RSF1 CD79B FLI1 FOXP1 IGF2R ZBTB16 SMAD2 MSH6 JAK1 MET NFKBIA TGFBR2 SYK MITF CSF3R RPTOR SRC GNA11 EML4 MAP2K4 FGF1 HDAC1 PDCD1LG2 SDHD FLT4 FGF7 CDK4 PTEN CD274 SLX4 FOXL2 AXL AURKB AXIN2 MAPK1 PTCH2 KAT6A PAK5 SMARCA4 U2AF1 WEE1 PAX7 EPHB1 CDC73 CDKN2A PRDM1 PPARG RAC1 BACH1 PAX3 GATA2 TOP2A BRAF IL1B NRAS NTRK2 IRS2 XRCC2 BRD7 TNKS BIRC7 FGF3 MED12 EWSR1 SUZ12 MPL NF1 TGFBR1 RAD50

Column: 41598_2023_35925_MOESM1_ESM.xlsx-Table_S13_Axen_panel_gene-Table_S13_List_of_all_gene_covered_by_Axen_panel_for_Targeted_sequencing
Caption: was collected. Of the 93 patients, 31 also provided FFPE tumor tissues (Supplementary Table **S1**)  Supplementary Information 1
Genes (89): FGFR1 MSH2 CEBPA PIK3CA ROS1 ABL1 BRAF MRE11 NTRK3 CCND1 SRC NTRK1 ALK BRIP1 MYCN CDH1 FGFR3 TP53 GNA11 AKT3 MUTYH FANCF BRCA2 PTEN AR APC ATM CDK6 IDH2 ERBB4 HNF1A CTNNB1 PIK3R1 EZH2 IDH1 FGFR2 AKT1 FGFR4 RAD51B FANCG HRAS RAD51 AXL RAD50 KDR POLE SMO BARD1 FBXW7 ERBB3 ARID1A FANCA CHEK2 BRCA1 ATR PTPN11 ESR1 FANCC WT1 STK11 PMS2 RAF1 ERG KIT CDK12 PALB2 CSF1R CDK4 NRAS EGFR RET PPARG DDR2 ERBB2 VHL MSH6 FANCD2 MTOR SMAD4 MLH1 FOXL2 PDGFRA MET RB1 NTRK2 KRAS CDKN2A MYC NOTCH1
